Gene lists read by software from the paper's tables and supplementary files (Rummagene). Names were converted to human gene symbols, whatever the organism studied; row order is not kept.

Genes (365): ABHD5 ABL1 ABL2 ACBD5 ACKR5 AKT1 AKT2 AKT3 AMFR ANXA7 APOL1 APOL6 APP ARF6 ATG10 ATG14 ATG16L1 ATG2A ATG2B ATG4B ATG4C ATG5 ATG7 ATG9A ATG9B ATM AURKA BAD BAIAP2 BAX BBC3 BCL2 BCL2L1 BCL2L11 BECN1 BIRC2 BIRC5 BIRC6 BNIP3 BNIP3L BOK BST2 C19orf12 C9orf72 CALCOCO2 CAMP CAPN1 CAPNS1 CAT CATSPER4 CCND1 CDKN1B CDKN2A CDKN2D CHEK1 CHMP2A CHMP2B CHMP3 CHMP4A CHMP4B CHMP4C CHMP6 CHRND CHUK CIP2A CISD1 CISD2 CLTC COPZ1 COX5A CTNNB1 CTSL CXCL12 CXCR3 CYB5A DAP DAP3 DAPK1 DAPK2 DAPK3 DCN DEPTOR DICER1 DNAJA3 DNM1L DRAM1 DRAM2 E2F1 EEF2 EEF2K EGFR EIF2AK2 EIF2AK3 EIF4EBP1 EIF4G1 EIF4G2 ENG EP300 EPHB2 EPM2A ERN1 EXOC2 FADD FAS FBXL2 FBXL20 FBXO7 FIS1 FLCN FN1 FOXO1 FUNDC1 GAA GAB1 GABARAPL1 GABARAPL2 GABBR2 GHRL GJA4 GNAI3 GNRH2 GOLGA2 GOPC GPR18 GPR37 GRID2 GSK3B GTF2IRD2 GTF2IRD2B HDAC6 HGS HIF1A HIVEP2 HMGB1 HRAS HSF1 HSP90AA1 HSPA8 HSPG2 HTR2B HTT ICMT IFNG IKBKB IKBKG IL24 IL6 IRGM ITGB4 ITPR1 KAT8 KDM4A KDR KIF25 KIF5C KRAS KRT18 LACRT LAMP2 LAMP3 LAPTM4B LARP1 LEP LEPR LETM1 LRRK2 LZTS1 MAP1LC3A MAP1LC3B MAP1S MAP2K1 MAP2K2 MAPK14 MAPK8 MAPT MCL1 MCOLN1 MCOLN3 MDM2 MEFV MEGF10 MET MFN1 MID2 MITF MMP10 MTDH MTMR3 MTOR MVB12A MYL3 NACC1 NAF1 NBR1 NCR3 NDRG1 NEU3 NFE2L2 NLRP4 NOD2 NOS1 NOS2 NOS3 NPC1 NRBF2 NRBP2 NUPR1 OCRL OPTN PAFAH1B2 PCGF1 PDK1 PDK2 PDK4 PGAM5 PIK3C3 PIK3CA PIK3CB PIK3R2 PINK1 PIP4K2A PIP4K2B PIP4K2C PKM PLD1 PLD2 PLEKHF1 PLG PLK2 PPFIA4 PRKAA1 PRKAA2 PRKCD PRKD1 PRKDC PRKN PRODH PSAP PTEN PTGER2 PTPN22 QSOX1 RAB11A RAB1A RAC3 RASIP1 RELA RGS19 RNASEL RNF152 RPS6KB1 RPTOR RRAGA RUBCN S100A8 S100A9 S1PR3 SCOC SDHB SERPINA1 SESN2 SGSM2 SH3BP4 SH3GLB1 SHC1 SIK2 SIRT1 SIRT2 SIRT6 SMAD2 SMAD4 SMPD1 SMYD3 SNAI1 SNCA SNF8 SNRPE SOD1 SOD2 SORCS2 SPHK1 SQSTM1 STAM STAM2 STIM1 STK11 STK38 SUPT20H SUPT5H SVIP TAB2 TAB3 TACR2 TBC1D10A TBC1D10B TBC1D10C TBC1D14 TBC1D16 TBC1D17 TBC1D4 TBC1D5 TBC1D7 TBC1D9 TBC1D9B TBK1 TCHP TECPR1 TFE3 TFEB TGFB1 THBS2 TMEM59 TMEM74 TNF TNFRSF10B TNFSF10 TP53 TP53INP1 TP63 TP73 TPCN1 TPCN2 TRIM13 TRIM17 TRIM21 TRIM22 TRIM5 TRIM65 TRIM8 TSC2 TSG101 TUFM UBASH3B UBQLN1 ULK1 ULK2 ULK3 USP10 USP13 USP19 USP30 USP33 UVRAG VCP VPS13A VPS25 VPS28 VPS36 VPS37A VPS37B VPS37C VPS37D VPS39 VPS51 VTI1A WAC WDR24 WDR45 WDR6 XBP1 XPO1 YWHAQ ZC3H12A ZFYVE1 ZKSCAN3
Column: peerj-13-20143-s003.xlsx-HAMDB-id

Genes (552): ABL1 ABL2 ACER2 ADRA1A ADRB2 AKT1 AKT1S1 AMBRA1 ARL13B ATF6 ATG10 ATG101 ATG12 ATG13 ATG14 ATG16L1 ATG2A ATG2B ATG3 ATG4A ATG4B ATG4C ATG4D ATG5 ATG7 ATG9A ATG9B ATM ATP13A2 ATP5IF1 ATP6V0A1 ATP6V0A2 ATP6V0B ATP6V0C ATP6V0D1 ATP6V0D2 ATP6V0E1 ATP6V0E2 ATP6V1A ATP6V1B1 ATP6V1B2 ATP6V1C1 ATP6V1C2 ATP6V1D ATP6V1E1 ATP6V1E2 ATP6V1G1 ATP6V1G2 ATP6V1H AUP1 BAD BAG3 BCL2 BCL2L11 BECN1 BECN2 BMF BNIP3 BNIP3L BOK C9orf72 CALCOCO2 CAMKK2 CAPN1 CAPNS1 CASP1 CASP3 CDC37 CDK5 CDK5R1 CDKN1A CDKN1B CDKN2A CEBPB CETN1 CFTR CHMP2A CHMP2B CHMP3 CHMP4A CHMP4B CHMP4C CHMP6 CHMP7 CISD2 CLEC16A CLN3 CLU COL10A1 COL1A1 COL3A1 CPTP CREG1 CSNK2A1 CSNK2A2 CSNK2B CTSA CTTN CXCL1 CXCL14 CXCL8 DAP DAPK1 DAPK2 DAPK3 DAPL1 DCN DDIT3 DDRGK1 DEPDC5 DEPP1 DEPTOR DHRSX DNM1L DRAM1 DRAM2 DYNC1H1 DYNC1I1 DYNC1I2 DYNC1LI1 DYNC1LI2 DYNLL1 DYNLL2 E2F1 EEF1A1 EEF1A2 EIF2AK4 EIF4G1 EIF4G2 ELAPOR1 EP300 EPAS1 EPM2A ERCC4 ERN1 EXOC1 EXOC4 EXOC7 EXOC8 FBXL2 FBXO7 FBXW7 FEZ1 FEZ2 FKBP8 FLCN FN1 FOXK1 FOXK2 FOXO1 FOXO3 FTH1 FTL FUNDC1 FYCO1 FZD5 GABARAP GABARAPL1 GABARAPL2 GAPDH GATA4 GBA1 GFAP GNAI3 GOLGA2 GPR137 GPR137B GPSM1 GSK3A GSK3B GSN HAX1 HBB HDAC6 HERC1 HGF HIF1A HK2 HMGA1 HMGB1 HMOX1 HRAS HSF1 HSP90AA1 HSP90AB1 HSPA8 HSPB1 HSPB8 HTR2B HTRA2 HTT HUWE1 IFI16 IFNA1 IFNA10 IFNA13 IFNA14 IFNA16 IFNA17 IFNA2 IFNA21 IFNA4 IFNA5 IFNA6 IFNA7 IFNA8 IFNB1 IFNG IFT88 IGF1 IGF1R IGFBP3 IGFBP5 IGFBP7 IKBKG IL10 IL10RA IL1A IL1B IL24 IL3 IL4 IL6 IL6R IL6ST ILRUN ING1 ING2 INHBA INS IRF1 IRF5 IRF7 IRGM ITPR1 JUN KAT5 KAT8 KDM4A KDR KEAP1 KIF25 KLHL22 KLHL3 KMT2A LACRT LAMP1 LAMP2 LAMP3 LAMTOR1 LAMTOR2 LAMTOR3 LAMTOR4 LAMTOR5 LARP1 LEP LEPR LGALS8 LRRK2 LRSAM1 LZTS1 MAP1LC3A MAP1LC3B MAP1LC3C MAP2K1 MAP2K3 MAP3K7 MAPK1 MAPK14 MAPK15 MAPK3 MAPK8 MAPT MCL1 MDM2 MEFV MET MFN1 MFN2 MFSD8 MID2 MLST8 MMP14 MT3 MTCL1 MTCL2 MTCL3 MTDH MTERF3 MTM1 MTMR14 MTMR3 MTMR4 MTMR8 MTMR9 MTOR MUL1 MVB12A MVB12B NBR1 NCOA4 NEDD4 NLRP6 NOD1 NOD2 NPC1 NPRL2 NRBP2 NUPR1 OPTN ORMDL3 OSBPL7 PAFAH1B2 PARK7 PCNA PCNT PEX5 PGAM5 PHB2 PHF23 PIK3C2A PIK3C3 PIK3CA PIK3CB PIK3R2 PIK3R4 PIM2 PINK1 PIP4K2A PIP4K2B PIP4K2C PJVK PLAT PLAU PLEKHF1 PLIN2 PLIN3 PLK2 PLK3 POLDIP2 PRKAA1 PRKAA2 PRKAB1 PRKAB2 PRKACA PRKAG1 PRKAG2 PRKAG3 PRKD1 PRKN PSAP PTEN PTPN22 PYCARD QSOX1 RAB1B RAB39B RAB3GAP1 RAB3GAP2 RAB7A RAB8A RAF1 RALB RASIP1 RB1 RB1CC1 RETREG1 RETREG3 RHEB RIPK2 RMC1 RNASE1 RNASEL RNF152 RNF41 RNF5 ROCK1 RPS27A RPTOR RRAGA RRAGB RRAGC RRAGD RSL1D1 RUBCN RUFY4 SCFD1 SCOC SEC22B SERPINB2 SERPINE1 SESN1 SESN2 SESN3 SH3BP4 SH3GLB1 SIRT1 SIRT2 SLC38A9 SLC39A1 SLC39A2 SLC39A3 SLC39A4 SMAD3 SMAD4 SMCR8 SMG1 SNCA SNRNP70 SNX32 SNX5 SNX6 SPARC SPTLC1 SPTLC2 SQSTM1 SRC SREBF1 SREBF2 STAT3 STBD1 STING1 STK11 STUB1 STX12 SUPT5H SVIP SYNPO2 TAB2 TAB3 TBC1D14 TBC1D25 TBK1 TEX264 TFEB TGFB1 THBS1 TICAM1 TIGAR TLK2 TMEM150A TMEM150B TMEM150C TMEM39A TMEM39B TMEM59 TNFSF15 TOMM20 TOMM22 TOMM40 TOMM5 TOMM6 TOMM7 TOMM70 TP53 TP53INP1 TP53INP2 TPCN1 TPCN2 TRAPPC8 TREM2 TRIB3 TRIM13 TRIM14 TRIM21 TRIM22 TRIM27 TRIM34 TRIM38 TRIM5 TRIM6 TRIM65 TRIM68 TRIM8 TRIML1 TRIML2 TSC1 TSC2 TSG101 TSPO TUBA1A TUBA1B TUBA1C TUBA3C TUBA3D TUBA3E TUBA4A TUBA4B TUBA8 TUBAL3 TUBB1 TUBB2A TUBB2B TUBB3 TUBB4A TUBB4B TUBB6 TUBB8 TUBB8B UBA5 UBA52 UBAP1 UBB UBC UBE2N UBE2V1 UBQLN1 UBQLN2 UBQLN4 UCHL1 UFC1 UFL1 UFM1 ULK1 ULK2 ULK3 USP10 USP13 USP30 USP33 USP36 UVRAG VCP VDAC1 VIM VMP1 VPS13C VPS13D VPS26A VPS26B VPS28 VPS35 VPS37A VPS37B VPS37C VPS37D VTN WAC WASHC1 WDFY3 WDR24 WDR41 WDR45 WDR45B WDR6 WDR81 WIPI1 WIPI2 ZC3H12A ZFYVE1 ZKSCAN3 ZMPSTE24
Column: peerj-13-20143-s003.xlsx-MsigDB_genes_557-id

Genes (1380): ABCB1 ABCD3 ABCE1 ABHD5 ABL1 ABL2 ACACA ACBD5 ACE2 ACER2 ACIN1 ACTB ACTN1 ADAM12 ADAM17 ADH5 ADIPOQ ADNP ADPRH ADRM1 AGER AGK AGO2 AGT AHR AIFM1 AIM2 AKT1 AKT1S1 AKT2 AKT3 ALB ALCAM ALDH2 ALKBH5 AMBRA1 ANG ANKRD49 ANXA1 ANXA11 ANXA2 ANXA5 ANXA7 AP1M1 AP2M1 APAF1 APEX1 APOB APOE APOL1 APP AR ARFIP2 ARG1 ARG2 ATF4 ATF6 ATG10 ATG101 ATG12 ATG13 ATG14 ATG16L1 ATG16L2 ATG2A ATG2B ATG3 ATG4A ATG4B ATG4C ATG4D ATG5 ATG7 ATG9A ATG9B ATM ATN1 ATP12A ATP13A2 ATP1A1 ATP2A2 ATP4A ATP5F1A ATP5F1B ATP6AP2 ATP6V0A1 ATP6V0A2 ATP6V1A ATP6V1G1 ATR ATXN2 ATXN3 ATXN7 AURKA AURKB AVEN AZI2 BACE1 BAD BAG1 BAG2 BAG3 BAK1 BAX BBC3 BCAP31 BCAS3 BCL10 BCL2 BCL2A1 BCL2L1 BCL2L10 BCL2L11 BCL2L2 BCR BECN1 BECN2 BID BIK BIRC2 BIRC3 BIRC5 BIRC6 BIRC7 BLZF1 BMF BMI1 BMPR2 BNIP1 BNIP3 BNIP3L BOK BRAF BRCA1 BRD4 BSG BSN BST2 BTRC C1QBP C3 C9orf72 CAB39 CACYBP CALCOCO2 CALM1 CALR CAMK2G CAMKK2 CAND1 CANX CAPN1 CAPN2 CAPNS1 CAPRIN1 CARD9 CASP1 CASP14 CASP2 CASP3 CASP4 CASP6 CASP7 CASP8 CASP9 CASR CAV1 CCAR2 CCL2 CCN2 CCNA2 CCNB1 CCND1 CCNF CCPG1 CCR5 CCT2 CCT3 CCT4 CCT7 CCT8 CCZ1 CD209 CD24 CD274 CD4 CD40LG CD44 CD46 CD47 CD5L CD82 CD84 CDC25B CDC37 CDH1 CDH17 CDH2 CDK1 CDK5 CDK5RAP3 CDKN1A CDKN1B CDKN2A CEBPB CERKL CFAP410 CFLAR CFTR CGAS CHCHD10 CHEK1 CHEK2 CHMP2B CHMP4B CHUK CIP2A CISD2 CKAP4 CLCN3 CLDN1 CLEC16A CLEC4A CLINT1 CLN3 CLTC CLTCL1 CLU CNOT4 COL10A1 COL18A1 COL1A1 COPA COPB1 COPE COPZ1 CPTP CREB1 CREB3 CREBBP CREG1 CRY1 CRYAB CSF1 CSNK1A1 CSNK2A1 CSNK2A2 CST3 CSTB CTNNB1 CTNND1 CTSA CTSB CTSD CTSK CTSL CTSS CTTN CUL1 CUL2 CUL3 CUL4A CUL4B CUL5 CXCL1 CXCL12 CXCL8 CXCR4 CYC1 CYCS CYLD DACT1 DAO DAP DAPK1 DAPK2 DAPK3 DAXX DCAF1 DCN DCP2 DCTN1 DDA1 DDB1 DDIT3 DDIT4 DDOST DDX1 DDX17 DDX5 DDX6 DEFB103A DEFB103B DEGS1 DENND3 DEPDC5 DEPP1 DEPTOR DFFA DHRSX DIABLO DICER1 DIRAS3 DMXL2 DNAJA1 DNAJA3 DNAJB1 DNM1L DNM2 DNMT1 DRAM1 DRAM2 DRD3 DVL2 DYNC1H1 DYNLL1 DYNLT1 DYRK1B E2F1 ECHS1 EDEM1 EEA1 EEF1A1 EEF1A2 EEF2 EEF2K EGFR EGR1 EHMT2 EI24 EIF2AK2 EIF2AK3 EIF2AK4 EIF2S1 EIF4E EIF4EBP1 EIF4G1 EIF4G2 EIF4G3 EIF5 EIF5A ELAPOR1 ELAPOR2 ELAVL1 ELOB EMD ENDOG ENO1 ENPP1 EP300 EPAS1 EPG5 EPHA1 EPHA2 EPHA3 EPHA4 EPHA6 EPHA7 EPHB2 EPHB3 EPM2A EPRS1 ERBB2 ERBB4 ERCC6 ERN1 ESR1 ESR2 EVA1A EWSR1 EXOC4 EXOC8 EZH2 FADD FAF1 FANCC FARSB FAS FASLG FBLN5 FBP1 FBXL2 FBXL3 FBXO7 FBXW5 FBXW7 FERMT2 FEZ1 FGF1 FGF7 FGFR1 FGFR2 FIG4 FIS1 FKBP4 FKBP5 FKBP8 FLCN FLNA FLNC FLT3 FLVCR2 FMR1 FN1 FNBP1L FNIP1 FNIP2 FOXE3 FOXG1 FOXK1 FOXK2 FOXM1 FOXO1 FOXO3 FTH1 FUNDC1 FURIN FUS FXR2 FYCO1 FZD5 G3BP1 GAA GAB1 GABARAP GABARAPL1 GABARAPL2 GANAB GAPDH GATA4 GBA1 GBE1 GBF1 GCN1 GDI2 GEMIN4 GFAP GFER GFM1 GFPT1 GHRL GJA1 GLE1 GLG1 GLI1 GLI3 GLS GLT8D1 GLTP GLUD1 GNAI3 GOLGA2 GOPC GPR137 GPR137B GPSM1 GRAMD1A GRB2 GRID2 GRN GSDMD GSK3A GSK3B GSN GSTP1 GYS1 GZMB H1-2 H2AX H2BC3 H3C1 HACD3 HADHA HAVCR1 HAX1 HDAC1 HDAC10 HDAC4 HDAC6 HDAC9 HERC1 HGF HGS HIF1A HIPK2 HIPK3 HK1 HK2 HLA-DPA1 HLA-DPB1 HLA-DQA1 HLA-DQA2 HLA-DQB1 HLA-DQB2 HLA-DRB4 HLA-DRB5 HMGA1 HMGA2 HMGB1 HMOX1 HNRNPA1 HNRNPA2B1 HNRNPA3 HNRNPDL HNRNPH1 HNRNPK HNRNPM HNRNPU HRAS HSD17B12 HSF1 HSP90AA1 HSP90AB1 HSP90B1 HSPA1A HSPA1B HSPA4 HSPA5 HSPA8 HSPA9 HSPB1 HSPB6 HSPB8 HSPD1 HTATIP2 HTRA2 HTT IAPP IARS1 IFI16 IFI27 IFNA1 IFNB1 IFNG IFNL2 IFT20 IFT88 IGF1 IGF1R IGF2R IGFBP2 IGFBP3 IKBKB IKBKE IKBKG IL10 IL10RA IL10RB IL12B IL13 IL13RA1 IL17A IL1A IL1B IL23A IL23R IL24 IL2RA IL37 IL4 IL6 IL6R IL6ST IL7R ILF3 ILK IMMT IMPA1 ING1 ING2 INS INSR IPMK IPO5 IQGAP1 IRF1 IRF3 IRF5 IRF8 IRGM IRS1 ISG15 ITGA1 ITGA2 ITGA3 ITGA5 ITGA6 ITGAL ITGAM ITGAV ITGB1 ITGB2 ITGB3 ITGB4 ITPR1 JAK1 JAK2 JUN KAT2A KAT2B KAT5 KAT8 KDELR1 KDM1A KDM4A KDM4B KDR KEAP1 KHDRBS1 KHSRP KIF23 KIF25 KIF5B KISS1 KIT KL KLF4 KLHL20 KLHL22 KLHL3 KPNA2 KPNB1 KRAS KRT18 KRT8 LAMP1 LAMP2 LAMP3 LAMTOR1 LAPTM4B LARS1 LBR LDHA LDHB LEP LEPR LGALS1 LGALS3 LGALS8 LGALS9 LITAF LMNA LMNB1 LMNB2 LRBA LRPPRC LRRC25 LRRK2 LRSAM1 LSM4 M6PR MAGEA6 MALT1 MAP1A MAP1B MAP1LC3A MAP1LC3B MAP1LC3B2 MAP1LC3C MAP1S MAP2 MAP2K1 MAP2K3 MAP3K5 MAP3K7 MAP4 MAPK1 MAPK10 MAPK14 MAPK15 MAPK3 MAPK8 MAPK9 MAPT MATR3 MAVS MBP MCL1 MCM7 MCOLN1 MCOLN3 MDH1 MDM2 MECOM MEF2D MEFV MET MFF MFN2 MGMT MID2 MITF MLF2 MLKL MLLT11 MLST8 MMP13 MMP14 MON1A MON1B MPP2 MST1 MT2A MT3 MTCH2 MTCL2 MTDH MTM1 MTMR14 MTMR3 MTMR6 MTMR8 MTMR9 MTOR MUL1 MYC MYCBP2 MYD88 MYH9 MYO6 NAMPT NAPA NAT10 NBR1 NCOA3 NCOA4 NDRG1 NDRG2 NEDD4 NEDD4L NEFH NEFL NEFM NEK1 NEK9 NFE2L2 NFKB1 NFKBIA NGF NGFR NHLRC1 NIPSNAP1 NIPSNAP2 NKX2-3 NLRP1 NLRP3 NLRP4 NLRP6 NLRX1 NOD1 NOD2 NOP53 NOP56 NOS2 NOS3 NOTCH1 NOX4 NPC1 NPEPPS NPM1 NPRL2 NQO1 NR1D1 NR1H2 NR1H4 NR2C2 NR4A1 NRAS NRBF2 NRBP2 NSF NTF4 NTRK1 NUCLEOLIN NUP155 NUP205 NUP93 NUPR1 OCLN OFD1 OGT OLR1 OPA1 OPTN ORMDL3 P4HB PAICS PAK1 PARK7 PARP1 PAWR PC PCK2 PCLAF PCLO PCM1 PCNA PDCD4 PDCD6IP PDE4A PDGFA PDIA3 PDK1 PDPK1 PEA15 PEBP1 PEG3 PELO PEX13 PEX3 PFKFB3 PFKFB4 PFKP PFN1 PGK1 PGR PHAF1 PHB1 PHB2 PHF23 PHGDH PI4K2A PI4KB PIAS4 PICALM PIK3C2A PIK3C3 PIK3CA PIK3CB PIK3CD PIK3CG PIK3R1 PIK3R2 PIK3R3 PIK3R4 PIKFYVE PIM1 PIM2 PIM3 PIN1 PINK1 PIP4K2A PIP4K2B PIP5K1C PIR PJVK PKD2 PKM PLA2G4A PLAC8 PLAU PLD1 PLEKHG5 PLEKHM1 PLEKHM2 PLK1 PLK3 PLSCR1 PMAIP1 PML POLR2A PON1 PON2 PON3 PPARA PPARG PPARGC1A PPP1CA PPP1R13L PPP1R15A PPP2CA PPP2R1A PRDX1 PRDX2 PRDX4 PRKAA1 PRKAA2 PRKAB1 PRKACA PRKAG1 PRKAG2 PRKAR1A PRKCB PRKCD PRKCE PRKCI PRKD1 PRKDC PRKN PRMT5 PRNP PRODH PROM1 PRPH PSAP PSEN1 PSEN2 PSMA1 PSMA2 PSMA3 PSMA4 PSMA5 PSMA6 PSMB5 PSMC1 PSMC2 PSMC3 PSMC4 PSMC5 PSMC6 PSMD1 PSMD10 PSMD11 PSMD12 PSMD13 PSMD2 PSMD3 PSMD4 PTBP1 PTEN PTGS2 PTK2 PTOV1 PTPA PTPN11 PTPN2 PTPN22 PTRH2 PXN PYCARD RAB11A RAB11B RAB12 RAB13 RAB14 RAB17 RAB18 RAB1A RAB1B RAB21 RAB23 RAB24 RAB25 RAB26 RAB27A RAB27B RAB2A RAB30 RAB31 RAB32 RAB33A RAB33B RAB35 RAB38 RAB39A RAB39B RAB3D RAB3GAP1 RAB3GAP2 RAB41 RAB4A RAB5A RAB5B RAB5C RAB6A RAB6B RAB7A RAB8A RAB8B RAB9A RABGAP1 RABGAP1L RAC1 RAC3 RACK1 RAD51 RAF1 RALB RALBP1 RAN RAP1A RARA RASIP1 RASSF1 RASSF5 RB1 RB1CC1 RBM8A RBMX RBX1 RCAN1 RCN2 RELA RETREG1 RGS19 RHEB RICTOR RIF1 RIGI RIPK1 RIPK2 RIPK3 RMC1 RMDN3 RNASE4 RNASEL RNF166 RNF185 RNF216 RNF41 ROCK1 RPA2 RPL15 RPL18 RPL7 RPLP1 RPN2 RPS27A RPS6 RPS6KB1 RPTOR RRAGA RRAGB RRAGC RRAGD RSL1D1 RUBCN RUBCNL RUFY4 RUVBL1 RUVBL2 S100A4 S100A8 S100A9 SACM1L SAFB SAFB2 SBF2 SCD SCFD1 SCOC SDCBP SEC16A SEC23A SEC23B SEC24A SEC24B SEC24C SEC31A SERPINA1 SERPINB5 SERPINE1 SERPINF1 SERPINH1 SESN2 SETD2 SFXN1 SGK1 SGPL1 SGPP1 SH3BP4 SH3GLB1 SHH SIDT1 SIDT2 SIGMAR1 SIK2 SIRT1 SIRT2 SIRT3 SIRT6 SIVA1 SKP1 SKP2 SLC16A1 SLC1A3 SLC22A5 SLC25A1 SLC25A10 SLC25A11 SLC25A13 SLC25A22 SLC25A3 SLC25A4 SLC25A5 SLC25A6 SLC27A4 SLC2A1 SLC33A1 SLC37A4 SLC3A2 SLC7A11 SLCO1A2 SLK SMAD2 SMAD3 SMAD4 SMARCA4 SMC3 SMCR8 SMPD1 SMURF1 SNAI1 SNAP23 SNAP29 SNCA SNCAIP SND1 SNRNP70 SNX17 SOD1 SOD2 SOX2 SP1 SPARC SPG11 SPHK1 SPI1 SPP1 SPTAN1 SPTLC1 SQSTM1 SRC SREBF1 SREBF2 SRPK3 SSRP1 ST13 STAT1 STAT3 STBD1 STING1 STK11 STK3 STK38 STK4 STMN1 STRIP1 STUB1 STX12 STX17 STX5 STX6 STX7 STXBP3 SUMO1 SUPT20H SUPT5H SVIP SYK SYNCRIP SYNPO2 SYP SYT1 SYT11 TAB2 TAB3 TAF15 TANK TARDBP TAX1BP1 TBC1D14 TBC1D15 TBC1D17 TBC1D2 TBC1D25 TBC1D2B TBC1D5 TBC1D7 TBC1D7-LOC100130357 TBC1D9 TBC1D9B TBK1 TBKBP1 TCP1 TECPR1 TECPR2 TERF2 TERT TET1 TEX264 TFCP2 TFE3 TFEB TFRC TGFB1 TGFB2 TGFBR2 TGFBRAP1 TGM2 THBS1 TIA1 TICAM1 TIGAR TIPE1 TJP1 TJP2 TLK2 TLR2 TLR3 TLR4 TLR7 TLR9 TM9SF1 TMBIM6 TMED10 TMEM106B TMEM150B TMEM192 TMEM208 TMEM39A TMEM41B TMEM59 TMEM74 TMPO TNF TNFAIP3 TNFRSF10A TNFRSF10B TNFRSF10D TNFRSF1A TNFRSF1B TNFRSF21 TNFSF10 TNFSF15 TOLLIP TOMM20 TOMM40 TOP2B TP53 TP53BP2 TP53INP1 TP53INP2 TP63 TP73 TPCN1 TPCN2 TPT1 TRADD TRAF2 TRAF3 TRAF4 TRAF6 TRAPPC11 TRAPPC12 TRAPPC4 TRAPPC8 TREM2 TRIB3 TRIM13 TRIM14 TRIM16 TRIM17 TRIM21 TRIM22 TRIM23 TRIM49 TRIM5 TRIM50 TRIM6 TRIM65 TRIM8 TRPC5 TRPC6 TRPM2 TRPM7 TSC1 TSC2 TSG101 TSPO TTR TUBA1A TUBA1B TUBA4A TUBB TUFM TXN TXNIP UBA1 UBA5 UBC UBE2D1 UBE2D2 UBE2D3 UBE2L3 UBE2N UBE2V1 UBQLN1 UBQLN2 UBQLN4 UBTF UBXN6 UCHL1 UCP2 UCP3 ULK1 ULK2 ULK3 ULK4 UNC13A UNC45B USP10 USP13 USP14 USP15 USP33 USP36 USP7 USP8 USP9X UTRN UVRAG VAMP3 VAMP7 VAMP8 VAPA VAPB VCP VDAC1 VDAC2 VEGFA VHL VIM VMA12 VMA21 VMA22 VMP1 VPS11 VPS13A VPS13C VPS13D VPS16 VPS18 VPS26A VPS26B VPS29 VPS33A VPS35 VPS39 VPS41 VPS51 VTI1B VTN WAC WASHC1 WDFY3 WDFY4 WDR26 WDR41 WDR45 WDR45B WDR6 WIPI1 WIPI2 WNT3A WRN WWOX XAF1 XBP1 XDH XIAP XPO1 XPOT XRCC5 XRCC6 YAP1 YBX1 YWHAB YWHAE YWHAG YWHAH YWHAQ YWHAZ YY1 ZC3H12A ZFAND1 ZFYVE1 ZFYVE26 ZKSCAN3 ZWINT
Column: peerj-13-20143-s003.xlsx-GeneCards_Score_1_0-Symbol

Paper: PMC12510248 (part 2 of 2)
